Paper: PMC8251829
Source: Rummagene, which extracts columns of genes from supplementary tables. Genes are given as human symbols even where the study used another organism, and not in the table's order.

Column: PATH-254-229-s002.docx-0-Table_S2_Molecular_variations_identified_in_sporadic_TAA_1
Caption: fluids, which may serve to monitor progression, rupture, or postsurgical follow‐up. Supplementary material, Table **S2**  Table S2. Molecular variations identified in sporadic TAA  Click here for additional data file
Genes (69): MMP2, TPM2, PXN, TNC, MMP9, EDA, COL5A2, ANGPT1, SPP1, ELK1, COL11A1, FBN1, ICAM1, ADAMTS4, ANGPT2, ENO1, ADAMTS1, CTH, TUBB, HBB, SOD2, VCAM1, LGALS1, ADAM10, THBS1, CDH5, IL6, JAG1, MT1A, TIMP2, MYL6, ELN, COL1A1, ADAM17, PARK7, HIF1A, CRP, LDHA, TGFB1, VWF, PECAM1, NOS3, GAPDH, FHL1, NOTCH1, TIMP1, SOD1, COL3A1, TIMP4, A2M, ACTN4, CASP3, FGF1, EDA2R, FBLIM1, VEGFA, IL6R, ACTA2, MYL9, MMP8, HBD, VIM, HBA1, CCN2, CP, YWHAZ, GSN, GFAP, SMAD2

Column: PATH-254-229-s002.docx-0-Table_S2_Molecular_variations_identified_in_sporadic_TAA_2
Genes (43): HIF1A, SMAD2, MFAP2, EDA, ACTN4, PECAM1, IL6R, MYL9, VWF, MYL6, CCN2, ELN, FGF1, TIMP1, CTH, ELK1, ICAM1, HBB, COL4A5, CASP3, FHL1, TIMP2, TGFB1, LDHA, MT1A, SCN2A, GFAP, MMP8, JAG1, CRP, PARK7, ACTA2, VEGFA, HBD, C6orf58, TPM2, MMP2, TIMP4, NOS3, IL6, MMP9, VCAM1, FBN1
